Paper: PMC6722036
Source: Rummagene, which extracts columns of genes from supplementary tables. Genes are given as human symbols even where the study used another organism, and not in the table's order.

Column: v1.xml-Table_2-Marker
Genes (7): GRHL3, NOS1, NPY, SLC18A2, TFF2, TH, VIP
